Paper: PMC6001480
Gene lists read by software from the paper's tables and supplementary files (Rummagene). Names were converted to human gene symbols, whatever the organism studied; row order is not kept.

Column: IJC-143-355-s002.xlsx-工作表1-Unnamed_3
Caption: Supplementary Table S2  Click here for additional data file
Genes (99): CCDC86, GUCA2A, SPON2, LBP, PROM1, KIF25, NAT8, LPAR5, ACAP1, ATP6V0A4, VWDE, NPBWR2, COL16A1, CTSW, AGXT, UGT1A6, TCIRG1, OXT, DEGS2, SLC39A4, PIK3AP1, CACNB2, CAPN2, OOSP2, FBP1, HAMP, CMIP, DDC, SFRP5, CPNE8, LRRC26, AMT, SACK1C, MTMR11, MAB21L3, LMO3, CHCT1, RREB1, ERN2, FCGRT, FERMT3, AKR7A3, H4C9, ATP1A2, CRACR2A, RINL, SPON1, PLBD1, LGALS4, BCAT1, FAM151A, KLF1, CARD14, VAMP5, DEXI, PCDHGB2, FAM181A, GUK1, LGALS7B, TMPRSS2, TIAL1, NCOA2, DENND2D, MX2, TRIM61, ADM5, SYN3, FABP1, TRIM4, BGLAP, SLC47A2, ZNF382, LFNG, CD5, KAZN, AIF1, CHST8, APOH, AQP10, CACYBP, CRYBB3, GIPC2, INPP5B, KRT14, KLHL14, OCSTAMP, ADCY3, THEM5, CACNB4, H3C12, DQX1, ARSG, CRYBB2, CCRL2, PABPC4L, NCKAP5, CHODL, CENPB, PSMB8
